Paper: PMC10956916
Source: Rummagene, which extracts columns of genes from supplementary tables. Genes are given as human symbols even where the study used another organism, and not in the table's order.

Column: CJAS_51_2163379.nxml-Table_1-Symbol
Genes (5): AKT1 AKT1S1 IRS1 RPS6KB1 TSC2
